Gene lists read by software from the paper's tables and supplementary files (Rummagene). Names were converted to human gene symbols, whatever the organism studied; row order is not kept.

Genes (5): COL11A1, COL5A1, ENO1, IL11, MUC1
Column: ijms-25-12231.nxml-Table_1-Gene

Genes (5): COL5A1, ENO1, FABP7, IL11, MUC1
Column: ijms-25-12231.nxml-Table_2-Gene

Paper: PMC11594725
